Paper: PMC12486344
Source: Rummagene, which extracts columns of genes from supplementary tables. Genes are given as human symbols even where the study used another organism, and not in the table's order.

Column: ALL-80-2916-s001.pdf-3-Gene_Name
Genes (35): PTGS1, KAT2B, HSPA1B, SESN3, SLC7A11, EDN1, UCP2, RAD52, TP53INP1, SESN2, CRYAB, FOXO4, ERO1A, DHFR, PTGS2, NCOA7, HSPA1A, AIF1, ATM, NFE2L2, HMOX1, NQO1, SPHK1, PINK1, STK26, FOXP1, AREG, DHRS2, AQP1, MMP14, MGAT3, GPX2, DUOX2, SLC4A11, APOA4

Column: ALL-80-2916-s001.pdf-5-Gene_Name
Genes (31): FUS, ATP6V0D1, BANF1, CEBPG, ALDH18A1, SLC1A4, EEF2, WFS1, ZBTB17, FKBP14, CXXC1, XPOT, CNOT6, EIF4A2, IMP3, DNAJA4, EIF4EBP1, TUBB2A, DCP2, NHP2, SERP1, VEGFA, STC2, LSM4, ATF4, POP4, PSAT1, SHC1, MTHFD2, CHAC1, TSPYL2

Column: ALL-80-2916-s001.pdf-7-EXOSC5
Genes (8): CKS1B, HSP90B1, EXOSC2, NOP56, IFIT1, NOLC1, NFYB, EXOSC9

Column: ALL-80-2916-s001.pdf-9-Gene_Name
Genes (33): PPIF, SUCLA2, NDUFB7, ATP5ME, HIF1A, MDH2, CAT, NDUFB2, ATP5MF, NDUFA12, UQCRQ, OGDHL, SUCLG1, UQCR10, NDUFA3, IDH1, AFG1L, MLXIPL, NDUFV1, ATP5F1D, SUCLG2, CHCHD10, IREB2, PINK1, ACO2, ACO1, CBFA2T3, NDUFA10, NDUFA1, NDUFS5, COX8A, ATP7A, NDUFB3

Column: ALL-80-2916-s001.pdf-10-Unnamed_0
Genes (7): NDUFB5, TMEM135, CDK1, SDHD, NDUFA5, COA6, CYCS

Column: ALL-80-2916-s001.pdf-11-Gene_Name
Genes (33): ATP6V1E1, PAFAH1B2, RETREG1, MCOLN1, ATP6V1C2, HTRA2, UCHL1, ATP6V0D1, GBA1, ATP6V1C1, TBC1D25, SMURF1, HSPB8, CTSD, PIP4K2C, WDR45, PHF23, MAP1LC3B2, ARFIP2, HIF1A, SQSTM1, PINK1, ATG2A, WIPI2, RUBCN, RETREG2, TP53INP1, ZFYVE1, PLEKHM1, SESN2, RETREG3, SMCR8, ATP6V0E1
